Paper: PMC11176796
Source: Rummagene, which extracts columns of genes from supplementary tables. Genes are given as human symbols even where the study used another organism, and not in the table's order.

Column: mmc3.xlsx-Table_S2-Table_S2_The_HumanMethylation450_detection_results_in_public_lung_cancer_database_of_the_13_selected_genes_and_their_average_methylation_level_Related_to_Figure_1C; mmc4.xlsx-Table_S3-Table_S3_The_primers_and_PCR_amplification_fragment_loci_for_the_13_selected_genes_Related_to_Figure_2
Genes (11): CCDC181 CDO1 HOXA7 HOXA9 MARCHF11 PTGER4 RASSF1 SHOX2 SOX17 TAC1 TBR1

Column: mmc6.xlsx-Table_S5-Table_S5_The_diagnostic_accuracy_of_individual_gene_methylation_patterns_Related_to_Figure_3A
Genes (8): CCDC181 HOXA7 HOXA9 PTGER4 RASSF1 SHOX2 TAC1 TBR1
